Gene lists read by software from the paper's tables and supplementary files (Rummagene). Names were converted to human gene symbols, whatever the organism studied; row order is not kept.

Genes (6): TUBB3, MYH9, NCKAP1, CYFIP1, FABP5, PDIA3
Column: oncotarget-08-67769.nxml--Protein
Caption: free quantitation intensity ratio as a filtering parameter. This led to the exclusion of **1**  List of proteins that are likely to be involved in the activation of the WAVE regulatory complex identified by mass spectrometric analysisHA-IP 1aWAVE2 (WASF2)CYFIP1NCKAP1FABP5TUBB3MYH9PDIA3

Paper: PMC5620210
